Paper: PMC7769673
Gene lists read by software from the paper's tables and supplementary files (Rummagene). Names were converted to human gene symbols, whatever the organism studied; row order is not kept.

Column: IJVM2020-8864056.nxml--Marker
Caption: admission (P = 0.07) had a trend toward statistically significant impact on recatheterization, see **Table 1**  Effect of different markers on outcomesIL1IL6IL19IL20IL21IL22IL33NGALCRPS. albuminHbVitamin D
Genes (9): LCN2, IL6, IL1A, IL21, IL22, IL33, IL19, CRP, IL20
